Source: Rummagene, which extracts columns of genes from supplementary tables. Genes are given as human symbols even where the study used another organism, and not in the table's order.

Genes (6): ANK2, AOAH, CBLN2, CDH8, CNTNAP4, DPP6
Column: 12886_2025_Article_3939.nxml-Table_2-Gene

Paper: PMC11874390
